Paper: PMC8757950
Source: Rummagene, which extracts columns of genes from supplementary tables. Genes are given as human symbols even where the study used another organism, and not in the table's order.

Column: pone.0262473.s002.docx-0-STATE; pone.0262473.s003.docx-0-STATE; pone.0262473.s001.docx-0-STATE
Caption: (Mean Absolute Percentage Error), and ACF1 (the first order partial autocorrelation coefficient) were estimated (**S2**)  Statistical parameters obtained for the ARIMA model adjusted for dengue fever cases in Brazilian states.AIC: Akaike information criterion, BIC: Bayesian information criterion, ME: Mean Error, RMSE: Root Mean Square, MAE: Mean Absolute Error, MPE: Mean Percentage Error, MAPE: Mean Absolute Percentage Error, ACF1: first-order partial autocorrelation coefficient. Brazilian states: BA—Bahia, DF–Distrito Federal, GO—Goiás, MA—Maranhão, MG—Minas Gerais, MS—Mato Grosso do Sul, MT—Mato Grosso, PI—Piauí, SP—São Paulo and TO—Tocantins.(DOCX)  Click here for additional data file
Genes (6): CFD, MCAT, MGAM, MTR, TDO2, TFF2
